Paper: PMC11999885
Gene lists read by software from the paper's tables and supplementary files (Rummagene). Names were converted to human gene symbols, whatever the organism studied; row order is not kept.

Column: CAC2-45-401-s001.docx-0-Gene_Name; CAC2-45-401-s001.docx-0-HUGO_Name
Genes (7): ABCB6 ABCG2 ALAD GAPDH HPRT1 PPOX SLC15A2
